Source: Rummagene, which extracts columns of genes from supplementary tables. Genes are given as human symbols even where the study used another organism, and not in the table's order.

Genes (9): CDKAL1, KCNQ1, PPARA, FTO, TCF7L2, KCNJ11, C2CD4A, IGF2BP2, SLC30A8
Column: thc-29-thc218033.nxml--Gene_name
Caption: Gene nameGRK5RASGRP1HHEXPTPRD

Paper: PMC8158054
